Paper: PMC11071164
Gene lists read by software from the paper's tables and supplementary files (Rummagene). Names were converted to human gene symbols, whatever the organism studied; row order is not kept.

Column: Table_1.docx-0-Abbreviation
Genes (6): BCKDK, PBX2, CIRBP, BCL10, IGH, RPL3L
